Paper: PMC5843997
Source: Rummagene, which extracts columns of genes from supplementary tables. Genes are given as human symbols even where the study used another organism, and not in the table's order.

Column: ol-15-03-3726.nxml--Gene_name
Caption: a NextSeq 500 system (Illumina, Inc.). All genes captured by NGS are listed in **Table II**  The gene list for sequencing in our NGS methodABCB1AKT1ALKAPCATICATMATRXBAG4BCL2L11BRAFBRCA1BRCA2C10orf10C8orf34CBR3CCND1CD74CDACDK4CDK6CDKN2ACREBBPCTNNB1CYP19A1CYP1B1CYP2C19CYP2D6CYP3A4DDR2DPYDEGFREML4ERBB2ERBB3ERBB4ERCC1EZRFGF19FGF3FGF4FGFR1FGFR2FGFR3FLT3GSTP1HRASJAK1JAK2KDRKEAP1KITKMT2CKMT2DKRASLRIG3MALAT1MAP2K1MAP2K7METMLH1MSH2MTHFRMTORMTRRNF1NFE2L2NOTCH1NRASNTRK1NTRK3PDE4DIPPDGFRAPIK3CAPTENRAF1RB1RETROS1RRM1SDC4SETBP1SLC34A2SLIT1SMARCA4SMOSOD2STAT3STK11STMN1TACC3TFGTOP2ATP53TPM3TRRAPTSC1TSC2TUBB3TYMPTYMSUGT1A1UMPSXPCXRCC1
Genes (103): ABCB1, AKT1, ALK, APC, ATIC, ATM, ATRX, BAG4, BCL2L11, BRAF, BRCA1, BRCA2, C8orf34, CBR3, CCND1, CD74, CDA, CDK4, CDK6, CDKN2A, CREBBP, CTNNB1, CYP19A1, CYP1B1, CYP2C19, CYP2D6, CYP3A4, DDR2, DEPP1, DPYD, EGFR, EML4, ERBB2, ERBB3, ERBB4, ERCC1, EZR, FGF19, FGF3, FGF4, FGFR1, FGFR2, FGFR3, FLT3, GSTP1, HRAS, JAK1, JAK2, KDR, KEAP1, KIT, KMT2C, KMT2D, KRAS, LRIG3, MAP2K1, MAP2K7, MET, MLH1, MSH2, MTHFR, MTOR, MTRR, NF1, NFE2L2, NOTCH1, NRAS, NTRK1, NTRK3, PDE4DIP, PDGFRA, PIK3CA, PTEN, RAF1, RB1, RET, ROS1, RRM1, SDC4, SETBP1, SLC34A2, SLIT1, SMARCA4, SMO, SOD2, STAT3, STK11, STMN1, TACC3, TFG, TOP2A, TP53, TPM3, TRRAP, TSC1, TSC2, TUBB3, TYMP, TYMS, UGT1A1, UMPS, XPC, XRCC1
